Paper: PMC10984474 (part 1 of 2)
Gene lists read by software from the paper's tables and supplementary files (Rummagene). Names were converted to human gene symbols, whatever the organism studied; row order is not kept.

Column: pone.0299827.s003.xlsx-Table_S2-TAEG; pone.0299827.s003.xlsx-Table_S2-Unnamed_19; pone.0299827.s007.xlsx-Table_S6-TAEG; pone.0299827.s007.xlsx-Table_S6-Unnamed_19
Genes (465): A2M, ABHD17A, ABHD5, ACKR3, ADAM28, ADAMTS3, ADAMTS5, ADAMTS8, ADAMTS9, ADAP2, ADARB1, ADCY3, ADCY4, ADGRE2, ADGRL2, AFAP1L2, AGPS, AIF1, AJAP1, AKR1B1, ALDH16A1, AMOTL1, ANAPC13, ANK1, ANKRD12, ANKRD42, ANXA1, AP3S1, APH1B, APLP2, ARFIP2, ARHGAP24, ARHGAP28, ARHGAP29, ARHGAP42, ARHGEF6, ARMC8, ATG12, ATP6V1G1, ATXN2L, BAHCC1, BATF3, BCL2A1, BCL6, BDKRB2, BMP6, BNIP3L, C12orf57, C18orf21, C1QTNF2, C4B, C9orf72, CALCRL, CALD1, CAMK2D, CAPZB, CASP5, CAV1, CAVIN1, CAVIN2, CBL, CBLB, CBLL1, CCDC102B, CCDC3, CCDC88A, CD200, CD274, CD55, CD59, CD80, CD93, CDC26, CDC37L1, CDH13, CDH5, CDKN2A, CDKN2C, CENATAC, CEP20, CFAP20, CFLAR, CHL1, CHMP1B, CHST15, CHST7, CLEC14A, CNOT12, CNRIP1, CNST, CNTRL, COL4A1, COL4A2, COMMD1, COX4I2, CPVL, CREM, CRIP2, CRMP1, CTSC, CWC15, CYYR1, DAAM2, DAP3, DCBLD2, DCTN3, DCUN1D3, DHX36, DIPK2B, DISC1, DLC1, DLL1, DNAJC1, DNAJC8, DNTTIP2, DOCK4, DPYSL2, DPYSL4, DRC11, DRC9, DUSP14, DYSF, ECSCR, EDIL3, EDNRA, EDNRB, EEIG2, EHD2, EID3, ELK3, ELMO1, ELOVL5, ELP3, EMCN, ENPEP, EPAS1, EPN2, ERRFI1, ETS1, F5, FAM107B, FAM110D, FAM167B, FAM204A, FAM20C, FGF2, FGF7, FHL1, FILIP1, FLI1, FNDC3B, FOXF1, FOXF2, FOXO1, FRMD4A, GALNT15, GBE1, GCSH, GHRL, GIMAP4, GJA1, GLMP, GLUD1, GNAI2, GNG11, GNGT2, GOLGA5, GPR162, GREB1, GRK5, GRPEL2, GSK3B, GSN, GSTM4, GUCY1A2, GUK1, H3-3B, H3-7, HAS2, HBA1, HBA2, HBB, HCLS1, HECW2, HGF, HNRNPUL1, HOXD1, HRC, HSBP1, HSP90B1, HSPA12A, HSPA2, HSPG2, IFNGR1, IGFBP5, IL1RAP, IL3RA, INKA1, INTS9, ISCA1, ISYNA1, ITFG1, ITGA5, ITPKB, JAM2, KANK3, KAT2B, KCNA5, KCTD10, KCTD9, KDR, KIAA0040, KIAA1143, KIT, KITLG, KLF9, KLHDC8A, KLRC2, KYNU, LAMA4, LAMB1, LAMC1, LDB2, LDLR, LDLRAD4, LILRB2, LIMS1, LMO2, LRRC8C, LSP1, LTBP4, LYNX1, MAN2A1, MAOB, MAP1B, MAP1LC3B, MAP3K3, MAP3K8, MAP4K4, MAPRE2, MBD2, MBNL1, MCL1, MCTP1, MEA1, MED13, MEF2C, MMD, MMRN2, MPPE1, MRPL47, MRTFB, MSN, MSRA, MTA2, MTMR9, MYCBP2, MYL6, NAMPT, NAPG, NDUFV2, NENF, NFATC1, NFKB1, NIBAN1, NID1, NOTCH4, NR3C1, NRCAM, NSD1, NT5E, NUCB2, OLFM1, OLFML2A, OS9, OTUD1, OXR1, P3H1, PAG1, PAK2, PALMD, PANX1, PAOX, PAPLN, PCMT1, PCNX1, PCYT1A, PDCL, PDE1A, PDE4B, PDGFD, PDGFRA, PECAM1, PFDN1, PHACTR2, PHAX, PHC2, PHLDA1, PITPNC1, PLAT, PLAU, PLCL1, PLEKHB2, PLEKHG2, PLEKHG5, PLEKHO1, PLK2, PLPP1, PODXL, POFUT4, POP4, PPP2R3C, PPT1, PPT2, PRKAA1, PRKAR2B, PROK2, PRRC2A, PRXL2C, PTGER2, PTGS1, PTPN23, PTPRM, PTX3, PURB, PXDN, QSER1, RABGEF1, RAMP2, RASSF2, RBM18, RBMS3, RCAN2, RFLNB, RGS5, RHOBTB2, RHOJ, RHOQ, RNASEH2C, RND3, RNF38, RPL12, RPN1, RSRC1, RSU1, RTCA, RUFY1, S100A13, SACS, SAMD4A, SAMSN1, SAR1B, SASH1, SCHIP1, SCNM1, SCYL2, SDE2, SDF4, SDK1, SEC61B, SEMA3A, SEMA5B, SENP2, SERF2, SF3B1, SF3B3, SGIP1, SHE, SHLD2, SIDT2, SKA2, SLC35F1, SLC35G2, SLC36A4, SLC8A1, SLC9A9, SLIT3, SLU7, SMAP2, SMARCD3, SMC5, SMPDL3A, SNCA, SOCS2, SOX17, SP3, SPARCL1, SPRY1, SRA1, SSBP2, SSUH2, ST6GALNAC3, STARD13, STARD8, STX4, STX5, SUPT6H, SWAP70, SYDE1, SYNE1, SYTL3, TAF1B, TBC1D15, TBL3, TBXA2R, TCF21, TEK, TFPI, THBD, THBS1, TIE1, TIGD6, TIMM17A, TIPARP, TLN1, TM4SF18, TMED10, TMEM108, TMEM14B, TMTC1, TNFAIP8, TNFRSF10B, TNFRSF1A, TNFRSF4, TOX2, TPK1, TRAF1, TRIB2, TRIOBP, TRPC4, TRPV2, TUSC2, UACA, UBA5, UBB, UBC, UBE2N, UBE2NL, UBE2R2, UBR1, UCHL5, UROD, VAPA, VCF1, VCP, VIM, VNN2, VPS37A, WDR36, WDR91, WNK1, WRN, WWTR1, YBX3, YTHDC2, YTHDF2, ZBTB24, ZBTB44, ZC3HAV1, ZEB2, ZFAND5, ZMYND15, ZNF614, ZRANB1, ZYX

Column: pone.0299827.s004.xlsx-Table_S3-CTLG; pone.0299827.s004.xlsx-Table_S3-Unnamed_18; pone.0299827.s008.xlsx-Table_S7-CTLG; pone.0299827.s008.xlsx-Table_S7-Unnamed_18
Genes (360): ABCB1, ACAP1, ADAR, ADCY2, ADCY7, ADGRF5, ADGRL4, AGTPBP1, AHR, AIDA, ANGPT1, ANGPTL1, AOX1, APOBEC3G, APOD, APOL1, APOL2, APOL3, ARHGAP6, ARHGEF25, ARL13B, ARL5A, ARL6IP5, ASXL3, ATG13, ATP6V1B2, B2M, B3GAT1, BMPR2, BORCS7, BST2, BTN3A1, BTN3A2, BTN3A3, C1D, C3, C5orf15, CANX, CAPRIN1, CAPZA1, CCDC34, CCDC80, CCN5, CCND1, CCPG1, CD302, CD40, CD53, CD8A, CD96, CDC42SE2, CDC50A, CDKN2B, CEP170, CFAP74, CFH, CFHR5, CFI, CHMP5, CLIC4, CLYBL, CNDP2, CNTN4, COL14A1, COL15A1, COL4A1, COMMD10, CORIN, COX11, CPSF1, CRIPTO3, CRISPLD1, CRISPLD2, CRLF3, CRYBB2, CST11, CTSC, CTSS, CXCL10, CXCL12, CXCR6, CYBRD1, CYP1B1, CYP39A1, CYTH4, DAP, DKK1, DMRTB1, DNAH3, DOCK2, DPY19L4, DPYD, DTNB, ECE1, ECE2, ECM2, EEF1A1, EHMT1, EIF3G, ELAC2, ENTPD1, EOMES, EPB41L2, EPHA3, EPOR, ERI1, ERLEC1, ETS1, EVI2A, EYA2, F13A1, F2R, F2RL2, FADS2, FAM111A, FAT2, FBN1, FCGR3B, FCRL2, FCRL3, FEM1C, FKBP10, FLRT2, FMO1, FMO3, FN1, FNDC1, FYB1, FYN, FZD1, GABRG2, GAD2, GALNT2, GAS2L3, GBP1, GBP4, GBP5, GCLM, GFI1, GIMAP2, GJB2, GMPR2, GNB1, GNB4, GNPDA2, GNPTAB, GOLM1, GOLM2, GPR137, GPR155, GPR34, GSR, GSTA2, GZMH, GZMK, HBP1, HDAC4, HEG1, HNRNPLL, HSPA13, IDO1, IFI44L, IFIT3, IFNG, IGFBP3, IKBIP, IL16, IL1R1, IL22, IL2RB, IL37, IMPACT, ITGAV, ITGB1, ITGBL1, ITIH3, JAKMIP1, JOSD1, KBTBD12, KCNC2, KDM5D, KLRC4, KLRK1, KRT7, LACTB, LAIR2, LAMB4, LAP3, LAYN, LCK, LILRB4, LIN7C, LMAN1, LPAR6, LRP10, LTAP1, LTBP2, LXN, MAN1A1, MAN1C1, MATN3, MBTPS1, MDM2, MEGF10, METTL9, MFAP5, MINPP1, MITF, MPZL1, MSR1, MTHFR, MYBPC3, MYO1E, MYO1G, MYO7A, NAP1L4, NCOA4, NCOA7, NECAP2, NEK1, NELL2, NFYB, NLGN4Y, NOMO1, NOX4, NPAT, NPHP3, NRP2, NT5E, NTN4, OGN, OLFML2B, OMD, OSBPL8, PAM, PCDHGB7, PCGF5, PDCD10, PDZRN4, PEG10, PFKFB3, PHF7, PI16, PI4KB, PICALM, PLA1A, PLPP3, PLXNC1, POFUT2, PPM1H, PPP6R3, PPT1, PRKAR1A, PRKCA, PRR14L, PSMB8, PSTPIP1, PTPRC, QTRT1, RAB8B, RALBP1, RASSF5, RASSF8, RBBP4, RDH10, RERG, RFTN2, RHOA, RHOH, RLN1, RPS9, RSPO3, RTTN, SAMD3, SAMD7, SAMD9L, SARAF, SC5D, SEC22C, SEC62, SELENOP, SERPINE2, SETD7, SFRP1, SH2D1A, SKIL, SLC12A8, SLC19A3, SLC26A1, SLC2A3, SLC31A1, SLC39A10, SLC40A1, SLC44A1, SLC46A2, SMAD4, SMARCA4, SNAP23, SNX17, SOD3, SPRED1, SRP68, SSR3, STAT1, STK11, STK17A, STOM, STRA6, SUN5, TAGAP, TANGO2, TAPBPL, TARP, TBC1D10C, TBC1D9, TBX21, TDRD10, TICAM2, TLR3, TLR4, TLR7, TM4SF20, TMC8, TMED7, TMEM130, TMEM64, TMTC3, TNFAIP3, TNFRSF11A, TNFSF10, TNFSF4, TOR1AIP1, TPM1, TRAFD1, TRAM1, TRAT1, TRDMT1, TRIM22, TRIM69, TRPV1, TSNAX, TTC33, TWSG1, TXNDC9, UACA, UBE2E2, UGDH, WARS1, WDFY1, WWTR1, XRCC4, YIPF7, ZAP70, ZDHHC2, ZFY, ZFYVE28, ZNF510, ZNF585A, ZNF683, ZNF69

Column: pone.0299827.s005.xlsx-Table_S4-TAMCG; pone.0299827.s005.xlsx-Table_S4-Unnamed_19
Genes (872): ABCA1, ABCC4, ABHD17A, ABHD8, ABI2, ABI3, ABL1, ABTB1, ACAP3, ACP2, ACTB, ACTC1, ACTN1, ACTR1A, ACVRL1, ADAMTS2, ADAMTS3, ADAMTS4, ADAP2, ADORA2A, ADPRM, ADRB2, AFF1, AGPAT4, AIF1, AIP, AKR1B1, AKT1, AKT1S1, AMDHD2, AMOTL1, ANGPT1, ANK1, AP1M1, AP1S2, AP2A1, AP2A2, APBB1, APOC4, APOL1, APOL6, ARCN1, ARHGAP10, ARHGAP24, ARHGAP42, ARHGDIA, ARHGEF17, ARK2N, ARMC7, ARMH4, ARPC2, ASB8, ASCC2, ATG101, ATG13, ATG7, ATG9A, ATOSB, ATP6V0D1, ATP8B2, ATP8B3, BAD, BCAS3, BCAT1, BCKDK, BCL2A1, BCL9L, BEST1, BICC1, BLVRA, BMP1, BNC2, BPGM, BRK1, BTD, C11orf24, C11orf71, C1QA, C1QC, C1R, C1orf122, C1orf162, C6orf89, C8orf34, C8orf58, C9orf72, CACNA1H, CACNA2D4, CALHM2, CAMK1, CAMTA2, CAPN1, CAPN10, CARD9, CASC3, CASKIN2, CAVIN3, CBLB, CBX6, CCDC102A, CCDC106, CCDC88A, CCDC90B, CCN4, CCND1, CCR8, CD14, CD163, CD274, CD276, CD300LF, CD34, CD37, CD59, CD84, CDIP1, CDKN1A, CDYL2, CEP164, CEP57, CERCAM, CERK, CFD, CFLAR, CHGB, CHID1, CHMP6, CHPF, CHST11, CHST14, CHST3, CIC, CKLF, CLEC11A, CLEC14A, CLMP, CLNS1A, CLPTM1, CLSTN3, CNNM2, CNP, CNPY3, CNTNAP1, COG7, COG8, COL5A1, COL5A3, COPS8, COPZ1, COX7A1, CPT1C, CREG1, CREM, CRIPT, CRTC2, CSF1, CSF2RA, CSGALNACT1, CSNK1D, CTDP1, CTDSP1, CTNS, CTSB, CTSC, CTSK, CTSL, CUL5, CX3CL1, CXCR4, CYB561A3, CYB5R3, CYBB, CYBC1, CYBRD1, CYGB, CYP27A1, CYP4V2, CYTH2, CYTH3, DAB2, DBN1, DBNL, DCN, DCP2, DCUN1D5, DDA1, DDX10, DDX41, DDX42, DGCR6L, DIPK1B, DISC1, DKK3, DLC1, DNAJB2, DNAJC18, DNAJC5B, DNM1, DNMT3A, DOCK4, DOK6, DRC11, DRG2, DTWD2, DTX3, DUSP3, DVL2, DVL3, EBF3, EDC4, EHD1, EHD3, EHMT2, EI24, EIF1, ELK1, ELK3, ELOF1, EMILIN1, EML3, EMP3, EPAS1, EPYC, ERCC1, ESR1, ESS2, EVA1B, EVC2, EVL, EXOC7, F5, FADS3, FAM13C, FAM167B, FAM20A, FAM32A, FAM43B, FAM91A1, FCER1G, FCGR2A, FCRLB, FEM1B, FERMT3, FES, FEZ1, FGD3, FGFR1, FGR, FHIP2B, FHL3, FHL5, FIBP, FIS1, FKBP14, FKBP9, FLT3LG, FLYWCH1, FMO2, FOLH1, FOLR2, FOXK2, FPR3, FRMD4A, FRMD8, FSCN1, FTL, FTO, FXYD2, FZD2, FZR1, GAB2, GABARAPL2, GABPB2, GALNS, GALNT15, GANAB, GAS7, GBA1, GBP2, GDF11, GGA2, GHDC, GIMAP1, GJA4, GLB1, GLB1L, GLG1, GM2A, GMPPA, GNA15, GNG2, GNL1, GOSR2, GPC6, GPNMB, GPR162, GPRC5B, GPX4, GPX7, GRB10, GRB2, GREB1, GRPEL2, GSC, GSTM5, GSTT2, GTF2F1, GUCY1A1, GYPC, H3-7, H3C8, HACD4, HAMP, HAND2, HAPLN3, HAVCR2, HCK, HDAC5, HDLBP, HECW2, HEYL, HGS, HHIPL1, HIC1, HIGD1B, HIKESHI, HINFP, HINT3, HK3, HLA-A, HLA-B, HLA-C, HLA-DPB1, HLA-DRB4, HLA-F, HLA-G, HPS1, HS1BP3, HS3ST2, HSBP1, HSD17B1, HSPG2, HYOU1, ICOS, IDS, IFFO1, IFI27L2, IFT20, IFT46, IGF1, IGFBP6, IGFBP7, IGFLR1, IGSF21, IL10, IL10RA, IL11RA, IL12RB1, IL15RA, IL17B, IL1RAP, IL21R, IL2RA, INKA1, INPP4A, INPPL1, INTS4, INTS5, IP6K1, ISCA1, ISLR, ISYNA1, ITCH, ITGA1, ITGAX, ITGB1, ITIH4, JADE2, JMY, JOSD2, KAT5, KCNJ5, KCTD10, KCTD17, KDSR, KIAA0040, KIAA0930, KIFC3, KLHDC3, KLHDC8B, KLHL22, KLHL7, KLRG1, KMO, KYNU, L3MBTL2, LAIR1, LAMB2, LAMP1, LAMP2, LAMTOR1, LAT2, LCAT, LENG8, LILRA6, LIMS2, LIN7C, LIX1L, LMCD1, LMOD1, LMTK1, LOX, LOXL3, LPIN2, LRFN3, LRRC25, LRRC51, LSAMP, LSM1, LTBP4, LY86, LYL1, LZTS1, MADD, MAF, MAGEH1, MAN1B1, MAN2B1, MAP1A, MAP3K12, MAP3K3, MAP3K6, MAP4, MAP7D1, MAPK11, MAPK7, MAPKAPK2, MAPKBP1, MCC, MCOLN1, MDFIC, MDGA1, MDM2, ME3, MEA1, MED21, MED27, MED8, MEF2B, MEIS3, MEN1, METTL22, MGAT1, MIGA2, MITF, MLLT1, MLXIP, MME, MMP16, MOB1A, MOB3C, MOCS1, MR1, MREG, MRPL54, MS4A4A, MSANTD4, MSC, MSN, MSR1, MSRB3, MTCH1, MTMR2, MTMR9, MUL1, MUS81, MXRA8, MYADM, MYD88, MYO1F, MYO5A, MYO9B, MYOT, NAALADL1, NAB2, NABP1, NAPA, NCDN, NCK2, NCS1, NDEL1, NDFIP1, NDST2, NFATC1, NFKB2, NHLH2, NINJ2, NLRX1, NMT1, NNMT, NOB1, NOTCH4, NOVA2, NPLOC4, NPR1, NR1H2, NRBP2, NRIP3, NRP1, NRP2, NUB1, NUDT18, NUMA1, NUMBL, NUP93, OGFOD1, OLFM2, OLFML1, OSTM1, OTUB1, P2RX7, P4HB, PACS1, PANX1, PAPLN, PARD6G, PARP14, PARVA, PARVB, PARVG, PCDH12, PCDHB5, PCDHB7, PCDHGA8, PCSK7, PCYT1A, PDCD1, PDE6B, PDGFRL, PDLIM1, PDLIM2, PDLIM7, PDS5A, PFKFB3, PGM3, PGS1, PHC2, PHETA2, PHF21A, PHYHD1, PI4K2A, PIEZO1, PIGQ, PIGS, PIP4P1, PITPNC1, PLA2G15, PLEKHF1, PLEKHM2, PLEKHO2, PLOD1, PLPP1, PLXDC1, PLXNC1, PLXND1, PMCH, PMP22, PNMA5, POFUT4, POLR2G, POLR2K, POLR3D, PPFIBP1, PPM1M, PPME1, PPP1R3F, PPP2R5B, PRR29, PRRC2A, PRRT3, PRXL2C, PSEN2, PTAFR, PTBP3, PTGES3, PTPN23, PTPRJ, PTPRZ1, PTS, PXDC1, PXDN, RAB24, RAB29, RAB31, RAB34, RAB3IL1, RAB5C, RAB6A, RAB7B, RAD51D, RAMP3, RAPGEF3, RARA, RARRES2, RARS2, RASL10A, RASL12, RASSF8, RBM23, RBMS1, RBP7, RBPMS, RBPMS2, RC3H2, REEP2, RELA, RENBP, RETREG2, REXO2, RGMA, RGS10, RGS19, RHBDD1, RHBDF1, RHOA, RHOG, RHOJ, RIPOR1, RMND5B, RNF115, RNF121, RNF123, RNF130, RNF144B, RNF180, RNF185, RNF19B, RNF24, RNF25, RNF40, RNMT, ROBO3, ROR1, RPL15, RRAS, RTL8C, RTN1, RTN2, RTN3, RUSC1, RXFP3, SAMD8, SAMD9, SASH1, SCAMP3, SCARB2, SCARF1, SDF2, SDHA, SEC13, SEC14L2, SELENOM, SELENON, SEMA5B, SERINC3, SERPINB9, SERPINF1, SERPING1, SERPINI1, SF3A1, SF3B3, SFXN3, SGCB, SGCD, SGPL1, SGTA, SH2B3, SH2D2A, SH2D3C, SH3GL1, SH3GLB1, SH3TC1, SHC1, SIDT2, SIGLEC10, SIGLEC9, SIK2, SIPA1, SIRT2, SKI, SLA, SLAMF1, SLAMF8, SLC12A4, SLC15A3, SLC16A2, SLC22A17, SLC25A51, SLC30A4, SLC35D3, SLC38A12, SLC38A6, SLC39A1, SLC39A11, SLC39A13, SLC39A14, SLC39A3, SLC3A2, SLC43A3, SLC61A1, SLC66A2, SLC7A6OS, SLC8B1, SLC9A9, SLCO2B1, SLIT3, SMAD2, SMARCC2, SMG6, SNAPC2, SNAPIN, SNCA, SNPH, SNX6, SOHLH2, SPAG9, SPAST, SPOCK2, SRGAP2, SRPX, ST3GAL2, ST3GAL4, ST6GALNAC6, ST8SIA1, STAB1, STARD3, STARD8, STAT2, STAT3, STAT4, STK10, STK11IP, STK25, STOML1, STX11, STX5, STX8, SUPT6H, SUSD2, SYDE1, SYTL3, TAGLN, TAPBP, TBC1D20, TBC1D9B, TBL3, TBXA2R, TCF21, TCF25, TCIRG1, TCN2, TCP11L1, TCP11L2, TCTN3, TECPR2, TESK1, TFPT, TGFB1, TGFB1I1, THEMIS2, THY1, TIMP1, TIMP2, TINF2, TLR1, TLR2, TMCC3, TMED1, TMEM106A, TMEM115, TMEM138, TMEM140, TMEM200A, TMEM94, TMEM9B, TMX3, TNF, TNFRSF18, TNFRSF1A, TNFRSF1B, TNFRSF4, TNFRSF9, TNFSF14, TNS1, TNS2, TOP3B, TPGS2, TPM4, TPRA1, TRAPPC1, TRAPPC2B, TRIM26, TRIM5, TRIM62, TRO, TRPC4AP, TRPV2, TSC22D3, TSHZ2, TSPAN4, TSPAN9, TTC39C, TTPAL, TUBG2, TUBGCP2, TULP3, TUT1, TYK2, UBA7, UBB, UBC, UBE2F, UBE2Z, UBTD1, UBXN6, UNC119, UROS, USP18, VAMP5, VAT1, VEGFC, VKORC1, VMA12, VPS11, VPS26B, VPS26C, VPS4A, VSIG4, VSIR, WASHC2C, WDR82, WIPF1, WIPI1, WNT6, WWP2, WWTR1, XRCC1, YIF1B, YIPF2, YKT6, YPEL3, ZBED2, ZBTB17, ZDHHC18, ZDHHC24, ZFAND2B, ZFAND3, ZFPL1, ZFY, ZNF134, ZNF226, ZNF358, ZNF418, ZNF428, ZNF512B, ZNF543, ZNF597, ZNF668, ZNF689, ZNFX1, ZPR1, ZYX

Column: pone.0299827.s006.xlsx-Table_S5-CD3_TILG
Genes (549): ABCA1, ABCC4, ABHD17A, ABRAXAS1, ABTB1, ACAP3, ACTC1, ADA, ADAMTS2, ADAMTS3, ADAMTS4, ADAT1, ADORA1, ADORA2A, ADPRM, AHNAK, AKR1A1, AKT1, ALDH1L2, AMDHD2, AMOTL2, ANGPT1, ANKRD44, AOPEP, APBB1, APBB1IP, APLN, APMAP, ARCN1, ARF1, ARHGAP15, ARHGAP20, ARHGAP35, ARIH1, ARL1, ARL3, ARPC1B, ATG13, ATM, ATOSB, ATP8B3, B2M, B4GALT2, BAD, BAP1, BCAS3, BCAT1, BCL2L1, BCL9L, BCR, BICC1, BMP1, BPGM, BPNT2, BTBD2, C1R, C1orf122, C7, C8orf34, C9orf72, CACNA2D4, CAPN1, CASKIN2, CAVIN3, CBX6, CCDC102A, CCDC32, CCDC69, CCDC88A, CCDC90B, CCN4, CCND1, CCNDBP1, CD109, CD276, CD3G, CD40, CD47, CD59, CD69, CDYL2, CEP20, CEP57, CERK, CFHR1, CFHR3, CFLAR, CHGB, CHKB, CHMP1A, CHST11, CHST14, CHST15, CIMAP1D, CLEC7A, CLIC4, CLMP, CLNS1A, CNIH4, COL12A1, COL16A1, COL1A1, COL3A1, COL5A1, COL5A2, COPA, COPS7A, COPZ1, COPZ2, CPAMD8, CRADD, CREB3L2, CRIPT, CROCC, CRYBB3, CSF1, CSF2RA, CSGALNACT1, CTDP1, CTDSP1, CTNS, CTSK, CUEDC2, CUL7, CXCL16, CYB5D2, CYBC1, CYGB, DAP, DBN1, DBNL, DCN, DCTN1, DEAF1, DIPK1B, DKK3, DLC1, DNAAF4, DNAJB14, DNAL4, DOK1, DRAP1, DRC11, DSTN, DTX3, DUSP4, DVL2, EBF3, EHMT2, ELK3, EMILIN1, EML3, EMP1, EMP3, ENSA, ENTPD4, ERN1, EVA1B, EVC2, EWSR1, F5, FAM32A, FAM89A, FARS2, FASTK, FBXO17, FCGR2A, FCRLB, FEM1B, FERMT3, FES, FGF7, FGFR1OP2, FHIP2B, FIS1, FKBP14, FKBP7, FKBP9, FLNA, FLOT1, FLYWCH1, FRMD8, FYN, GABARAPL2, GABPB2, GANAB, GBGT1, GDF11, GGCX, GLB1L, GNA15, GNB1, GNB3, GNL1, GON4L, GPC6, GPNMB, GPR162, GPR176, GPX3, GPX7, GSDME, GSTM4, GSTM5, GUCD1, GULP1, HCK, HDAC5, HEMK1, HERPUD2, HHIPL1, HIC2, HIF1A, HLA-C, HS1BP3, HS2ST1, HS3ST3A1, HSD11B1, HSD17B14, HTR2A, HYOU1, ICOS, IDS, IFFO1, IFIH1, IFIT1, IFIT2, IFT20, IFT22, IGF1, IGFBP4, IL12RB1, INTS5, IRF7, ITGAE, ITGAL, ITGAV, ITGB1, ITGB5, ITIH4, JMY, JOSD2, JUNB, KCNAB2, KCNC3, KCND2, KCNJ15, KCNN2, KCTD17, KIFC3, KIZ, KLC2, KLHDC8B, KRT86, L3HYPDH, L3MBTL2, LAMP2, LCAT, LIMD2, LIN7C, LIX1L, LMCD1, LMF2, LOX, LRFN3, LRP1, LRRC18, LRRC41, LRRC51, LTBP3, LUM, LY96, LYPD1, LYRM4, MAF, MAFK, MAP3K12, MAP3K20, MAP3K3, MAP7D1, MAPK12, MAPKAPK2, MARCKS, MBD1, MBTD1, MCC, MDFIC, ME3, MEIS3, MEN1, MERTK, MICALL1, MIGA2, MLLT1, MLLT11, MMP28, MOB1A, MOGS, MPLKIP, MRC1, MRC2, MRPL49, MSC, MSN, MSR1, MSRB3, MXRA7, MYADM, MYD88, MYO1C, MYO5A, N4BP2L2, NAA38, NAA40, NAALADL1, NDEL1, NDUFS2, NFKB2, NID2, NISCH, NOVA1, NR1H2, NRIP3, NT5C3B, NT5E, NUB1, NUCB1, NUMBL, NXPE3, OAS2, OBSL1, OLFML1, OS9, OSBPL3, OSTF1, OTUB1, OTUD1, OTUD5, OXCT2, P4HB, PANX1, PARVA, PATZ1, PCDHB7, PCSK7, PDCD1, PDE4D, PDGFRB, PDGFRL, PDLIM2, PDLIM7, PDS5A, PFKFB3, PFKL, PHC2, PHTF2, PIGK, PIGQ, PIGS, PIK3R5, PITX3, PLA2G15, PLAU, PLEKHM2, PLXNC1, PNPLA6, POLR2G, POMC, PPIC, PRNP, PRR29, PRRC2A, PRRT3, PSEN2, PSMF1, PTK7, PTN, PTPN14, PTPN9, PTPRZ1, RAB29, RAB31, RAB34, RAB4A, RAB6A, RABL2A, RAD9A, RAPGEF1, RARRES2, RARS2, RASL12, RASSF8, RETREG2, REXO2, RGPD2, RGS1, RGS19, RHOA, RHOB, RIC8A, RIGI, RMND1, RNF166, RNF170, RNF185, RNF24, RNMT, ROBO3, ROR2, RPL17, RPL7L1, RPL9, RPS10, RPS15A, RPS27, RSAD2, RTN3, RUSC2, RUSF1, SAMD8, SDF2, SEC13, SELENOM, SELENON, SEMA4A, SERINC3, SERPINF1, SFXN3, SGCD, SGTA, SH2D2A, SH3GLB1, SH3TC1, SHC1, SHISA5, SIGLEC8, SIPA1, SIRPA, SLC12A4, SLC22A17, SLC2A14, SLC2A6, SLC30A4, SLC36A4, SLC38A6, SLC39A1, SLC43A3, SLC4A2, SLC66A2, SNAP47, SNCA, SNPH, SPAG7, SPARC, SPOCK2, SRP14, SSR2, ST6GALNAC6, ST8SIA1, STARD3, STAT2, STK10, STK17A, STK17B, STOML1, STX11, STX8, SZRD1, TAFA1, TAGAP, TAGLN, TANC2, TBC1D20, TCEA2, TCF25, TCIRG1, TCN2, TCTN3, TGFB1, TGFB1I1, THAP1, THY1, TIMP1, TLE5, TLR1, TM6SF1, TMED1, TMEM184B, TMEM230, TMEM25, TMEM65, TMX1, TMX3, TMX4, TNFRSF9, TNS1, TNS3, TPBG, TPD52L2, TPM1, TPRKB, TRAF7, TRMT6, TSC22D4, TSPAN2, TSPAN31, TSPAN9, TTC7A, TWF1, TWF2, TWIST2, TWSG1, TYK2, UBE2F, UBE2G1, UBL7, UBTD1, UROS, USP6NL, VAMP5, VAT1, VEGFC, VPS4B, VRK2, VSIR, WBP1, WBP1L, WHRN, WIPF1, WNK1, WNT6, YIF1B, YIPF2, YWHAQ, ZBED2, ZBTB22, ZBTB47, ZDHHC18, ZKSCAN4, ZNF226, ZNF282, ZNF286A, ZNF512B, ZNF668, ZNF680, ZNF76, ZSCAN18, ZSWIM8, ZZEF1

Column: pone.0299827.s006.xlsx-Table_S5-Unnamed_19
Genes (548): ABCA1, ABCC4, ABHD17A, ABRAXAS1, ABTB1, ACAP3, ACTC1, ADA, ADAMTS2, ADAMTS3, ADAMTS4, ADAT1, ADORA1, ADORA2A, ADPRM, AHNAK, AKR1A1, AKT1, ALDH1L2, AMDHD2, AMOTL2, ANGPT1, ANKRD44, AOPEP, APBB1, APBB1IP, APLN, APMAP, ARCN1, ARF1, ARHGAP15, ARHGAP20, ARHGAP35, ARIH1, ARL1, ARL3, ARPC1B, ATG13, ATM, ATOSB, ATP8B3, B2M, B4GALT2, BAD, BAP1, BCAS3, BCAT1, BCL2L1, BCL9L, BCR, BICC1, BMP1, BPGM, BPNT2, BTBD2, C1R, C1orf122, C7, C8orf34, C9orf72, CACNA2D4, CAPN1, CASKIN2, CAVIN3, CBX6, CCDC102A, CCDC32, CCDC69, CCDC88A, CCDC90B, CCN4, CCND1, CCNDBP1, CD109, CD276, CD3G, CD40, CD47, CD59, CD69, CDYL2, CEP20, CEP57, CERK, CFHR1, CFHR3, CFLAR, CHGB, CHKB, CHMP1A, CHST11, CHST14, CHST15, CIMAP1D, CLEC7A, CLIC4, CLMP, CLNS1A, CNIH4, COL12A1, COL16A1, COL1A1, COL3A1, COL5A1, COL5A2, COPA, COPS7A, COPZ1, COPZ2, CPAMD8, CRADD, CREB3L2, CRIPT, CROCC, CRYBB3, CSF1, CSF2RA, CSGALNACT1, CTDP1, CTDSP1, CTNS, CTSK, CUEDC2, CUL7, CXCL16, CYB5D2, CYBC1, CYGB, DAP, DBN1, DBNL, DCN, DCTN1, DEAF1, DIPK1B, DKK3, DLC1, DNAAF4, DNAJB14, DNAL4, DOK1, DRAP1, DRC11, DSTN, DTX3, DUSP4, DVL2, EBF3, EHMT2, ELK3, EMILIN1, EML3, EMP1, EMP3, ENSA, ENTPD4, ERN1, EVA1B, EVC2, EWSR1, F5, FAM32A, FAM89A, FARS2, FASTK, FBXO17, FCGR2A, FCRLB, FEM1B, FERMT3, FES, FGF7, FGFR1OP2, FHIP2B, FIS1, FKBP14, FKBP7, FKBP9, FLNA, FLOT1, FLYWCH1, FRMD8, FYN, GABARAPL2, GABPB2, GANAB, GBGT1, GDF11, GGCX, GLB1L, GNA15, GNB1, GNB3, GNL1, GON4L, GPC6, GPNMB, GPR162, GPR176, GPX3, GPX7, GSDME, GSTM4, GSTM5, GUCD1, GULP1, HCK, HDAC5, HEMK1, HERPUD2, HHIPL1, HIC2, HIF1A, HLA-C, HS1BP3, HS2ST1, HS3ST3A1, HSD11B1, HSD17B14, HTR2A, HYOU1, ICOS, IDS, IFFO1, IFIH1, IFIT1, IFIT2, IFT20, IFT22, IGF1, IGFBP4, IL12RB1, INTS5, IRF7, ITGAE, ITGAL, ITGAV, ITGB1, ITGB5, ITIH4, JMY, JOSD2, JUNB, KCNAB2, KCNC3, KCND2, KCNJ15, KCNN2, KCTD17, KIFC3, KIZ, KLC2, KLHDC8B, KRT86, L3HYPDH, L3MBTL2, LAMP2, LCAT, LIMD2, LIN7C, LIX1L, LMCD1, LMF2, LOX, LRFN3, LRP1, LRRC18, LRRC41, LRRC51, LTBP3, LUM, LY96, LYPD1, LYRM4, MAF, MAFK, MAP3K12, MAP3K20, MAP3K3, MAP7D1, MAPK12, MAPKAPK2, MARCKS, MBD1, MBTD1, MCC, MDFIC, ME3, MEIS3, MEN1, MERTK, MICALL1, MIGA2, MLLT1, MLLT11, MMP28, MOB1A, MOGS, MPLKIP, MRC1, MRC2, MRPL49, MSC, MSN, MSR1, MSRB3, MXRA7, MYADM, MYD88, MYO1C, MYO5A, N4BP2L2, NAA38, NAA40, NAALADL1, NDEL1, NDUFS2, NFKB2, NID2, NISCH, NOVA1, NR1H2, NRIP3, NT5C3B, NT5E, NUB1, NUCB1, NUMBL, NXPE3, OAS2, OBSL1, OLFML1, OS9, OSBPL3, OSTF1, OTUB1, OTUD1, OTUD5, OXCT2, P4HB, PANX1, PARVA, PATZ1, PCDHB7, PCSK7, PDCD1, PDE4D, PDGFRB, PDGFRL, PDLIM2, PDLIM7, PDS5A, PFKFB3, PFKL, PHC2, PHTF2, PIGK, PIGQ, PIGS, PIK3R5, PITX3, PLA2G15, PLAU, PLEKHM2, PLXNC1, PNPLA6, POLR2G, POMC, PPIC, PRNP, PRR29, PRRC2A, PRRT3, PSEN2, PSMF1, PTK7, PTN, PTPN14, PTPN9, PTPRZ1, RAB29, RAB31, RAB34, RAB4A, RAB6A, RABL2A, RAD9A, RAPGEF1, RARRES2, RARS2, RASL12, RASSF8, RETREG2, REXO2, RGPD2, RGS1, RGS19, RHOA, RHOB, RIC8A, RIGI, RMND1, RNF166, RNF170, RNF185, RNF24, RNMT, ROBO3, ROR2, RPL17, RPL7L1, RPL9, RPS10, RPS15A, RPS27, RSAD2, RTN3, RUSC2, RUSF1, SAMD8, SDF2, SEC13, SELENOM, SELENON, SEMA4A, SERINC3, SERPINF1, SFXN3, SGCD, SGTA, SH2D2A, SH3GLB1, SH3TC1, SHC1, SHISA5, SIGLEC8, SIPA1, SIRPA, SLC12A4, SLC22A17, SLC2A14, SLC2A6, SLC30A4, SLC36A4, SLC38A6, SLC39A1, SLC43A3, SLC4A2, SLC66A2, SNAP47, SNCA, SNPH, SPAG7, SPARC, SPOCK2, SRP14, SSR2, ST6GALNAC6, ST8SIA1, STARD3, STAT2, STK10, STK17B, STOML1, STX11, STX8, SZRD1, TAFA1, TAGAP, TAGLN, TANC2, TBC1D20, TCEA2, TCF25, TCIRG1, TCN2, TCTN3, TGFB1, TGFB1I1, THAP1, THY1, TIMP1, TLE5, TLR1, TM6SF1, TMED1, TMEM184B, TMEM230, TMEM25, TMEM65, TMX1, TMX3, TMX4, TNFRSF9, TNS1, TNS3, TPBG, TPD52L2, TPM1, TPRKB, TRAF7, TRMT6, TSC22D4, TSPAN2, TSPAN31, TSPAN9, TTC7A, TWF1, TWF2, TWIST2, TWSG1, TYK2, UBE2F, UBE2G1, UBL7, UBTD1, UROS, USP6NL, VAMP5, VAT1, VEGFC, VPS4B, VRK2, VSIR, WBP1, WBP1L, WHRN, WIPF1, WNK1, WNT6, YIF1B, YIPF2, YWHAQ, ZBED2, ZBTB22, ZBTB47, ZDHHC18, ZKSCAN4, ZNF226, ZNF282, ZNF286A, ZNF512B, ZNF668, ZNF680, ZNF76, ZSCAN18, ZSWIM8, ZZEF1
